Gene lists read by software from the paper's tables and supplementary files (Rummagene). Names were converted to human gene symbols, whatever the organism studied; row order is not kept.

Genes (328): ACTB, ACTG1, ACTR3, ALDOA, ANAPC16, ANKRD12, ANKRD44, ANP32A, APRT, ARF1, ARHGDIB, ARL6IP5, ARPC1B, ARPC2, ARPC3, ARPC5, ATP5F1A, ATP5F1B, ATP5F1E, ATP5MC2, ATP5MC3, ATP5ME, ATP5MG, ATP5MK, ATP6V0E1, ATP6V1F, ATP6V1G1, B2M, BANK1, BRK1, BTF3, BTG1, BTG2, C11orf58, C12orf57, C19orf53, CALM1, CALM2, CAP1, CAPG, CCNI, CCNL1, CD37, CD48, CD52, CD53, CD74, CD79A, CD79B, CD82, CD83, CDC37, CDC42, CFL1, CHCHD2, CIRBP, CLIC1, CNBP, CNN2, CNPY3, COMMD6, COPE, CORO1A, COX4I1, COX5B, COX6A1, COX6B1, COX6C, COX7A2, COX7C, COX8A, COXFA4, CRIP1, CSDE1, CTSH, CUTA, CXCR4, CYBA, CYCS, CYRIB, DAZAP2, DBI, DDX5, EDF1, EEF1A1, EEF1B2, EEF1D, EEF1G, EEF2, EIF1, EIF2S3, EIF3D, EIF3E, EIF3F, EIF3G, EIF3H, EIF3K, EIF3L, EIF4A2, EIF4B, EIF5A, ELF1, ELOB, EMP3, ENO1, ENSA, EPC1, ERH, ERP29, EZR, FAU, FDFT1, FTH1, FTL, FUS, FXYD5, GABARAP, GAPDH, GDI2, GNG5, GPR183, GPSM3, GPX4, GSTP1, H3-3A, H3-3B, H4C3, HCLS1, HERPUD1, HIF1A, HIGD2A, HINT1, HLA-A, HLA-B, HLA-C, HLA-DMA, HLA-DMB, HLA-DPA1, HLA-DPB1, HLA-DQA1, HLA-DQB1, HLA-DRA, HLA-DRB1, HLA-DRB5, HLA-E, HMGB1, HMGN1, HMGN2, HNRNPA0, HNRNPA1, HNRNPA2B1, HNRNPA3, HNRNPC, HNRNPDL, HNRNPK, HSP90AA1, HSP90AB1, HSP90B1, HSPA8, IFITM2, ISCU, ISG20, JUNB, KLF6, KMT2E, KRTCAP2, LAMTOR4, LAPTM5, LCP1, LDHB, LGALS1, LIMD2, LRRFIP1, LSM7, LSP1, LTB, MEF2C, MIF, MORF4L1, MS4A1, MYL12A, MYL12B, MYL6, NACA, NAP1L1, NCF1, NDUFB11, NDUFB2, NME2, NOP53, NPM1, NSA2, NUCLEOLIN, OAZ1, OST4, PABPC1, PCBP2, PDE4B, PDLIM1, PET100, PFDN5, PFN1, PGK1, PHB2, PKM, PLP2, PNISR, PNRC1, POLD4, POLR2L, POU2F2, PPDPF, PPIA, PPIB, PPIG, PPP1CA, PRDX1, PRDX5, PRR13, PRRC2C, PSMB9, PSME1, PTGES3, PTMA, PTPN6, PTPRC, PTPRCAP, RAB5C, RAC2, RACK1, RAN, RBM3, RBM39, RCSD1, REEP5, REL, RHOA, RHOG, RNASEK, RNASET2, RNPS1, RSL1D1, S100A4, S100A6, SAP18, SARAF, SAT1, SEC11A, SEC61B, SEC62, SELENOH, SELL, SERBP1, SERF2, SERP1, SERPINB1, SF1, SF3B1, SF3B2, SH3BGRL, SH3BGRL3, SKP1, SLC25A3, SLC25A5, SLC25A6, SMCHD1, SMDT1, SNRPD2, SNU13, SNX2, SON, SP100, SP110, SPCS1, SRP14, SRRM1, SRSF5, SRSF7, SSR2, SSR4, ST13, STK4, SUB1, SUMO2, SYF2, SYNGR2, TAF1D, TAGLN2, TBCA, TCEA1, THRAP3, TKT, TMA7, TMBIM6, TMEM258, TMSB10, TMSB4X, TOMM20, TOMM7, TPI1, TPM3, TPT1, TRIR, TRMT112, TSC22D3, TUBA1B, TUBB, TXNIP, UBA52, UBB, UBC, UBE2D2, UBE2I, UBL5, UBXN1, UCP2, UQCR10, UQCR11, UQCRB, UQCRH, UXT, VIM, YBX1, YWHAB, YWHAZ, ZFP36, ZFP36L1, ZFP36L2
Column: NIHMS1780000-supplement-Data_S2.xlsx-B_cells-Unnamed_0
Caption: CD4+ T cells as the most transcriptionally altered immune cell subtype (Fig. 2C and **Data S2**)

Genes (926): A1BG, ABRACL, ACTB, ACTG1, ACTN4, ACTR2, ACTR3, ADA2, ADRM1, AHCY, AHNAK, AIP, AKAP13, AKAP9, AKNA, ALDOA, ALOX5AP, ANAPC11, ANAPC16, ANAPC5, ANKRD11, ANKRD12, ANP32A, ANTXR2, ANXA11, AP1S2, AP2M1, AP2S1, AP3S1, APBB1IP, APEX1, APH1A, APP, APPL1, APRT, ARF1, ARF5, ARGLU1, ARHGAP17, ARHGAP27, ARHGAP4, ARHGAP9, ARHGDIA, ARHGDIB, ARID3A, ARL6IP1, ARL6IP4, ARL6IP5, ARLN, ARPC1B, ARPC2, ARPC3, ARPC4, ARPC5, ATG101, ATOX1, ATP5F1A, ATP5F1B, ATP5F1C, ATP5F1E, ATP5IF1, ATP5MC1, ATP5MC2, ATP5MC3, ATP5ME, ATP5MF, ATP5MG, ATP5MJ, ATP5MK, ATP5PB, ATP5PD, ATP5PF, ATP6V0B, ATP6V0C, ATP6V0E1, ATP6V1F, ATP6V1G1, ATRAID, AUP1, B2M, B4GALT1, BAG6, BANF1, BAX, BCAP31, BCL11A, BCLAF1, BLNK, BRD2, BRK1, BSG, BST2, BTF3, BTG1, BTG2, BTK, C11orf58, C12orf57, C12orf75, C19orf53, C1QBP, C1orf162, C6orf62, CACYBP, CALM1, CALM2, CALR, CANX, CAP1, CAPG, CAPRIN1, CAPZA1, CAPZA2, CAPZB, CARD11, CAT, CBX6, CCDC12, CCDC186, CCDC50, CCDC69, CCDC88A, CCNI, CCNL1, CCR2, CCS, CCT3, CCT6A, CCT8, CD164, CD2AP, CD36, CD37, CD4, CD53, CD68, CD74, CD99, CDC37, CDCA7L, CDK2AP2, CFL1, CHCHD1, CHCHD2, CHD2, CHD9, CHMP5, CHURC1, CIAO2A, CIAO2B, CIRBP, CLEC4C, CLIC1, CLIC3, CLINT1, CLN8, CMTM6, CNBP, CNDP2, CNP, CNPY3, COMMD6, COMT, COPA, COPE, COPG1, COPZ1, CORO1A, CORO1C, COX14, COX16, COX17, COX4I1, COX5A, COX5B, COX6A1, COX6B1, COX6C, COX7A2, COX7A2L, COX7B, COX7C, COX8A, COXFA4, CPNE3, CRIP1, CSDE1, CSF2RA, CSF2RB, CSNK2B, CST3, CTSB, CTSC, CTSS, CTSZ, CUX1, CXCR3, CXXC5, CYB561A3, CYBA, CYBB, CYBC1, CYCS, CYFIP2, CYRIB, CYTH4, DAAM1, DAB2, DAD1, DAZAP2, DBI, DBNL, DCK, DCPS, DCTN3, DDAH2, DDIT4, DDOST, DDT, DDX17, DDX18, DDX21, DDX24, DDX5, DERL3, DHRS7, DNAJA1, DNAJC19, DNAJC4, DNAJC7, DNAJC8, DNASE1L3, DOCK8, DPP7, DPYSL2, DSTN, DTX2, DYNLL1, DYNLRB1, ECH1, EDF1, EEF1A1, EEF1B2, EEF1D, EEF1G, EEF2, EID1, EIF1, EIF1AX, EIF1AY, EIF1B, EIF2S2, EIF2S3, EIF3A, EIF3D, EIF3E, EIF3F, EIF3G, EIF3H, EIF3I, EIF3K, EIF3L, EIF3M, EIF4A1, EIF4A2, EIF4B, EIF4EBP3, EIF4G1, EIF4G2, EIF5, EIF6, ELOB, EMP3, ENO1, ENSA, ENY2, EPC1, ERCC1, ERGIC3, ERH, ERN1, ERP29, EWSR1, FAABTP, FAU, FBL, FCER1G, FCGRT, FCHSD2, FDFT1, FERMT3, FEZ2, FIS1, FKBP1A, FKBP2, FLNB, FMNL3, FNBP1, FTH1, FTL, FUS, FXYD5, GABARAP, GABARAPL2, GAPDH, GAPT, GDI2, GGA2, GGNBP2, GHITM, GLG1, GLIPR1, GLO1, GLRX, GMFG, GNAI2, GNAS, GNG5, GNG7, GPR183, GPSM3, GPX4, GRB2, GRN, GSN, GSTP1, GTF2A2, GTF3A, GTF3C6, GUK1, GZMB, H2AZ1, H3-3A, H3-3B, H4C3, HADHA, HCLS1, HCST, HDLBP, HERPUD1, HIGD1A, HIGD2A, HINT1, HLA-A, HLA-B, HLA-C, HLA-DMA, HLA-DMB, HLA-DPA1, HLA-DPB1, HLA-DQA1, HLA-DQB1, HLA-DRA, HLA-DRB1, HLA-DRB5, HLA-E, HM13, HMGB1, HMGN1, HMGN2, HMGN3, HNRNPA1, HNRNPA2B1, HNRNPA3, HNRNPC, HNRNPDL, HNRNPF, HNRNPH1, HNRNPK, HNRNPU, HNRNPUL1, HSP90AA1, HSP90AB1, HSP90B1, HSPA5, HSPA8, HSPE1, HYOU1, IDH3A, IFI16, IFITM2, IGFLR1, IL3RA, ILF2, IQGAP2, IRF2BP2, IRF4, IRF7, IRF8, ITGAE, ITM2C, JAML, JCHAIN, JMJD1C, JTB, KDELR1, KHDRBS1, KIF5B, KLF6, KRTCAP2, KTN1, LAIR1, LAMP5, LAMTOR1, LAMTOR4, LAMTOR5, LAP3, LAPTM4A, LAPTM5, LCP1, LDHB, LENG8, LGALS1, LGMN, LILRA4, LILRB1, LILRB4, LIMD2, LIME1, LITAF, LMAN2, LPXN, LRRC26, LRRFIP1, LSM3, LSM5, LSM7, LSM8, LSP1, LTAP1, LUC7L3, LYN, M6PR, MACROH2A1, MAN2B1, MAP1A, MAP1LC3B, MAP4K1, MAPKAPK2, MBNL1, MDH2, MDN1, MEF2C, METAP2, MGAT1, MGAT4A, MGST2, MICOS10, MICOS13, MIDEAS, MIF, MIF4GD, MIIP, MILR1, MLEC, MLF2, MMADHC, MOB1A, MORF4L1, MPEG1, MRPL20, MRPL33, MRPL34, MRPL36, MRPL51, MRPL57, MRPS12, MRPS21, MRPS6, MS4A6A, MTDH, MTPN, MX1, MYD88, MYDGF, MYH9, MYL12A, MYL12B, MYL6, MYO1E, MZB1, N4BP2L2, NAA38, NACA, NAGK, NAP1L1, NAPA, NBDY, NBPF14, NBPF26, NCF1, NCKAP1L, NCOA4, NDUFA1, NDUFA11, NDUFA13, NDUFA2, NDUFA3, NDUFAF3, NDUFB1, NDUFB11, NDUFB2, NDUFB3, NDUFB4, NDUFB6, NDUFB7, NDUFB8, NDUFC1, NDUFC2, NDUFS5, NDUFS6, NDUFS7, NDUFS8, NDUFV2, NEDD8, NFATC2IP, NGLY1, NHP2, NIBAN3, NIN, NME2, NONO, NOP10, NOPCHAP1, NPC1, NPC2, NPM1, NRDC, NSA2, NUCB1, NUCB2, NUCKS1, NUCLEOLIN, NUDT22, NUMA1, OAS1, OAZ1, OCIAD1, OFD1, OGT, OS9, OST4, OSTC, OTUB1, P4HB, PA2G4, PABPC1, PACSIN1, PAIP2, PARK7, PARP10, PARVG, PAXX, PCBP2, PCM1, PDCD4, PDIA3, PDIA4, PEBP1, PECAM1, PET100, PFDN2, PFDN5, PFN1, PGD, PGK1, PHACTR1, PHB1, PHB2, PHPT1, PHYKPL, PIK3CD, PIN1, PLAAT3, PLAC8, PLD4, PLEK, PLP2, PLXNB2, PNISR, PNRC1, PNRC2, POLB, POLD4, POLR1D, POLR2A, POLR2E, POLR2I, POLR2J, POLR2L, POMP, PPIA, PPIB, PPIG, PPM1K, PPP1CA, PPP1R14B, PPP1R15A, PPP1R2, PPP6R1, PQBP1, PRDX1, PRDX3, PRDX5, PRDX6, PRKCB, PRPF38B, PRPF40A, PRPF8, PRR13, PRRC2A, PRRC2C, PRXL2A, PSAP, PSENEN, PSMA1, PSMA4, PSMA5, PSMA6, PSMA7, PSMB1, PSMB10, PSMB2, PSMB3, PSMB6, PSMB8, PSMB9, PSMD9, PSME1, PSME2, PTBP3, PTCRA, PTGES3, PTMA, PTPN2, PTPRC, PTPRCAP, PTPRE, PTRHD1, PYCARD, QKI, RAB10, RAB5C, RABAC1, RABGAP1L, RAC2, RACK1, RAN, RAP1GDS1, RBBP4, RBIS, RBM3, RBM39, RBM6, RBM8A, RBMX, RBX1, REEP5, REL, RHEX, RHOA, RHOC, RHOF, RNASE6, RNASEH2B, RNASEK, RNASET2, RNF130, RNF181, RNF213, RNF5, RNF7, RNPS1, ROMO1, RPN1, RPN2, RRBP1, RSRP1, RTF2, RTN4, RTRAF, RUBCNL, RUNX2, RWDD1, S100A11, S100A4, S100A6, SAMHD1, SAP18, SARAF, SAT1, SCAF11, SCAMP2, SCAMP5, SCAND1, SCARB2, SCN9A, SDHC, SEC11A, SEC11C, SEC13, SEC31A, SEC61A1, SEC61B, SEC61G, SEC62, SEL1L3, SELENOF, SELENOH, SELENOS, SELENOT, SELL, SELPLG, SEM1, SERBP1, SERF2, SERINC3, SERP1, SERPINF1, SET, SETX, SF3B1, SF3B2, SF3B5, SFPQ, SFT2D1, SFT2D2, SH3BGRL, SH3BGRL3, SIDT1, SIVA1, SKAP2, SKP1, SLAMF7, SLC15A4, SLC1A5, SLC25A3, SLC25A5, SLC25A6, SLC35H1, SLC38A1, SLC3A2, SLC44A2, SLIRP, SMARCB1, SMDT1, SMIM14, SMIM26, SMIM5, SMPD3, SND1, SNRPB, SNRPB2, SNRPD2, SNRPF, SNRPG, SNRPN, SNU13, SNX3, SON, SORL1, SP110, SPCS1, SPCS2, SPCS3, SPIB, SPINT2, SRA1, SRGN, SRP14, SRP72, SRP9, SRPRA, SRRM1, SRRM2, SRSF10, SRSF11, SRSF2, SRSF3, SRSF5, SRSF7, SSR1, SSR2, SSR3, SSR4, ST13, ST6GALNAC4, STARD7, STK17B, STMN1, STX7, STXBP2, SUB1, SULF2, SUMF2, SUMO1, SUMO2, SUPT4H1, SUSD1, SYF2, SYK, SYNGR2, TACC1, TAF15, TAF7, TAGLN2, TALDO1, TAOK3, TAPBP, TATDN3, TBCA, TBL1XR1, TCEA1, TCF25, TCF4, TECR, TGFBI, TGFBR2, TIMM13, TIMM8B, TKT, TLE5, TLN1, TM9SF2, TMA7, TMBIM6, TMCO1, TMED10, TMED2, TMED9, TMEM109, TMEM141, TMEM14B, TMEM14C, TMEM179B, TMEM219, TMEM230, TMEM256, TMEM258, TMEM50A, TMEM59, TMEM8B, TMSB10, TMSB4X, TMX1, TNFRSF21, TNFSF13B, TNRC6B, TOMM20, TOMM22, TOMM5, TOMM7, TPI1, TPM2, TPM3, TPP1, TPT1, TRA2B, TRAM1, TRAPPC1, TRIM22, TRIR, TRMT112, TSPAN13, TSPAN3, TTC3, TUBA1B, TUBB, TXN, TXN2, TYROBP, UBA52, UBB, UBC, UBE2D2, UBE2D3, UBE2J1, UBE2L3, UBL5, UBL7, UBXN1, UCP2, UFC1, UFM1, UGCG, UNC93B1, UQCR10, UQCR11, UQCRB, UQCRH, UQCRQ, USF2, USP15, UTRN, UXT, VAMP8, VCP, VDAC2, VDAC3, VEGFB, VIM, VPS13C, VPS29, VPS36, WAC, WDFY4, WDR1, WDR83OS, XBP1, XRCC5, XRCC6, YBX1, YPEL5, YWHAB, YWHAE, YWHAZ, ZC3H15, ZDHHC17, ZDHHC4, ZEB2, ZFAT, ZFP36, ZNF207, ZNF22, ZNF706, ZNHIT1
Column: NIHMS1780000-supplement-Data_S2.xlsx-Plasma-Unnamed_0
Caption: CD4+ T cells as the most transcriptionally altered immune cell subtype (Fig. 2C and **Data S2**)

Genes (199): ACTB, ACTG1, AHNAK, ALDOA, ANAPC16, ANXA1, APRT, ARHGDIB, ARL6IP5, ARPC1B, ARPC2, ARPC3, ATP5F1E, ATP5MC2, ATP5MG, ATP6V1G1, B2M, BTF3, BTG1, C12orf57, CALM1, CALM2, CAPZB, CCL5, CCNI, CD2, CD37, CD3D, CD3E, CD48, CD52, CD74, CD99, CFL1, CHCHD2, CIRBP, CLIC1, CNBP, CNN2, COMMD6, CORO1A, COX4I1, COX6A1, COX6B1, COX6C, COX7A2, COX7C, COXFA4, CRIP1, CYBA, DAZAP2, DDX5, EDF1, EEF1A1, EEF1B2, EEF1D, EEF1G, EEF2, EIF1, EIF3E, EIF3F, EIF3G, EIF3H, EIF3K, EIF3L, EIF4B, ELOB, EMP3, ENO1, ERP29, EVL, FAU, FTH1, FTL, FXYD5, FYB1, GABARAP, GAPDH, GIMAP7, GMFG, GPSM3, GPX4, GSTK1, GZMA, GZMK, H3-3A, H3-3B, HCLS1, HCST, HIGD2A, HINT1, HLA-A, HLA-B, HLA-C, HLA-E, HMGB1, HMGN2, HNRNPA1, HNRNPA2B1, HNRNPDL, HNRNPK, HSP90AA1, HSP90AB1, HSPA8, IFITM1, IFITM2, IL32, IL7R, ITGB2, ITM2B, KRTCAP2, LAPTM5, LCK, LCP1, LDHA, LDHB, LGALS1, LIMD2, LSP1, LTB, MIF, MYH9, MYL12A, MYL12B, MYL6, NACA, NDUFS5, NME2, NOP53, NPM1, NUCLEOLIN, OAZ1, OST4, PABPC1, PCBP2, PFDN5, PFN1, PKM, PLAAT4, PLP2, PPDPF, PPIA, PPIB, PRR13, PSMB9, PSME1, PTGES3, PTMA, PTPRC, PTPRCAP, RAC2, RACK1, RAN, RBM3, RHOA, RNASEK, S100A10, S100A11, S100A4, S100A6, SARAF, SERF2, SH3BGRL3, SKP1, SLC25A6, SNRPD2, SOD1, SON, SRGN, SRP14, SRSF5, SSR2, SSR4, SUB1, SUMO2, TAGLN2, TMA7, TMBIM6, TMSB10, TMSB4X, TOMM7, TPI1, TPM3, TPT1, TSC22D3, TXNIP, UBA52, UBB, UBC, UBL5, UQCR10, UQCR11, UQCRB, UQCRH, VIM, YBX1, YWHAB, YWHAZ, ZFP36L2
Column: NIHMS1780000-supplement-Data_S2.xlsx-CD3_CD4-CD8-_Tcells-Unnamed_0
Caption: CD4+ T cells as the most transcriptionally altered immune cell subtype (Fig. 2C and **Data S2**)

Genes (557): ABRACL, ACAP1, ACTB, ACTG1, ACTR3, ADD3, AHNAK, ALDOA, ALOX5AP, ANAPC16, ANKRD12, ANXA1, ANXA2, ANXA6, APRT, ARF1, ARHGAP15, ARHGDIA, ARHGDIB, ARL4C, ARL6IP5, ARLN, ARPC1B, ARPC2, ARPC3, ARPC5, ATP5F1A, ATP5F1B, ATP5F1E, ATP5IF1, ATP5MC2, ATP5MC3, ATP5ME, ATP5MF, ATP5MG, ATP5MJ, ATP5MK, ATP5PB, ATP5PD, ATP5PF, ATP6V0E1, ATP6V1G1, B2M, BBLN, BCAP31, BIN1, BIN2, BRK1, BSG, BTF3, BTG1, BUB3, C11orf58, C12orf57, C19orf53, C9orf78, CALM1, CALM2, CALR, CAP1, CAPZB, CCL5, CCND3, CCNI, CD2, CD247, CD37, CD3D, CD3E, CD3G, CD44, CD48, CD52, CD53, CD69, CD74, CD99, CDC37, CDC42, CDC42SE2, CELF2, CFL1, CHCHD2, CHURC1, CIB1, CIRBP, CKLF, CLEC2B, CLEC2D, CLIC1, CNBP, CNN2, COMMD6, COPE, CORO1A, COX4I1, COX5B, COX6A1, COX6B1, COX6C, COX7A2, COX7B, COX7C, COX8A, COXFA4, CRIP1, CSDE1, CSNK2B, CST7, CSTB, CTSW, CUTA, CXCR3, CXCR4, CYBA, CYTIP, DAD1, DAZAP2, DBI, DDIT4, DDX24, DDX5, DHRS7, DNAJB1, DRAP1, DYNLRB1, EDF1, EEF1A1, EEF1B2, EEF1D, EEF1G, EEF2, EID1, EIF1, EIF3D, EIF3E, EIF3F, EIF3G, EIF3H, EIF3K, EIF3L, EIF3M, EIF4A2, EIF4B, EIF4G2, ELOB, EML4, EMP3, ENO1, EPC1, ERH, ERP29, ETS1, EVL, EZR, FAU, FDFT1, FIS1, FLNA, FLT3LG, FTH1, FTL, FUS, FXYD5, FYB1, GABARAP, GAPDH, GHITM, GIMAP4, GIMAP7, GMFG, GNG5, GPSM3, GPX4, GSTK1, GSTP1, GZMA, GZMK, GZMM, H2AZ1, H3-3A, H3-3B, H4C3, HCLS1, HCST, HIGD2A, HINT1, HLA-A, HLA-B, HLA-C, HLA-E, HLA-F, HMGB1, HMGB2, HMGN2, HNRNPA1, HNRNPA2B1, HNRNPA3, HNRNPC, HNRNPDL, HNRNPF, HNRNPK, HSP90AA1, HSP90AB1, HSP90B1, HSPA5, HSPA8, ICAM3, IFITM1, IFITM2, IL16, IL2RG, IL32, IL7R, ISG20, ITGB1, ITGB2, ITM2A, ITM2B, KLF2, KLF6, KLRB1, KMT2E, KRTCAP2, LAMTOR4, LAPTM5, LAT, LCK, LCP1, LCP2, LDHA, LDHB, LEPROTL1, LGALS1, LIMD2, LIME1, LITAF, LSM7, LSP1, LTB, LY6E, LYAR, MAT2B, MBNL1, MDH2, MICOS10, MIF, MORF4L1, MPHOSPH8, MRPS21, MSN, MT-ATP6, MT-ATP8, MT-CO1, MT-CO2, MT-CO3, MT-CYB, MT-ND1, MT-ND2, MT-ND3, MT-ND4, MT-ND4L, MT-ND5, MT-ND6, MYH9, MYL12A, MYL12B, MYL6, N4BP2L2, NACA, NAP1L1, NCOR2, NDUFA1, NDUFA11, NDUFA13, NDUFA3, NDUFB1, NDUFB11, NDUFB2, NDUFB4, NDUFB9, NDUFS5, NEDD8, NHERF1, NME2, NOP53, NOSIP, NPM1, NSA2, NUCLEOLIN, OAZ1, OCIAD2, OPTN, OST4, PA2G4, PABPC1, PAIP2, PARK7, PAXX, PBXIP1, PCBP2, PDCD4, PEBP1, PET100, PFDN5, PFN1, PGAM1, PGK1, PHB2, PKM, PLAAT4, PLP2, PNISR, PNRC1, POLR1D, POLR2L, PPDPF, PPIA, PPIB, PPP1CA, PPP1R18, PPP1R2, PRDX1, PRDX2, PRMT2, PRR13, PRRC2C, PSAP, PSMA7, PSMB1, PSMB10, PSMB8, PSMB9, PSME1, PSME2, PTGES3, PTMA, PTPRC, PTPRCAP, RABAC1, RAC2, RACK1, RAD21, RAN, RAP1B, RBIS, RBL2, RBM3, RBM39, RBM8A, RBX1, RESF1, RHOA, RHOG, RNASEK, RNF167, RNF213, RNPS1, ROMO1, RPL10, RPL10A, RPL11, RPL12, RPL13, RPL13A, RPL14, RPL15, RPL17, RPL18, RPL18A, RPL19, RPL21, RPL22, RPL22L1, RPL23, RPL23A, RPL24, RPL26, RPL27, RPL27A, RPL28, RPL29, RPL3, RPL30, RPL31, RPL32, RPL34, RPL35, RPL35A, RPL36, RPL36A, RPL36AL, RPL37, RPL37A, RPL38, RPL39, RPL4, RPL41, RPL5, RPL6, RPL7, RPL7A, RPL8, RPL9, RPLP0, RPLP1, RPLP2, RPS10, RPS11, RPS12, RPS13, RPS14, RPS15, RPS15A, RPS16, RPS17, RPS18, RPS19, RPS2, RPS20, RPS21, RPS23, RPS24, RPS25, RPS26, RPS27, RPS27A, RPS27L, RPS28, RPS29, RPS3, RPS3A, RPS4X, RPS4Y1, RPS5, RPS6, RPS7, RPS8, RPS9, RPSA, RSL1D1, RSL24D1, RTRAF, S100A10, S100A11, S100A4, S100A6, SAMHD1, SAP18, SARAF, SEC61B, SEC61G, SEC62, SELENOH, SELENOW, SELPLG, SEM1, SEPTIN1, SEPTIN6, SEPTIN7, SEPTIN9, SERBP1, SERF2, SF1, SF3B2, SH3BGRL, SH3BGRL3, SKAP1, SKP1, SLC25A3, SLC25A5, SLC25A6, SMDT1, SNRPB, SNRPD2, SNRPG, SNRPN, SNU13, SOD1, SON, SP100, SPCS1, SPCS2, SPOCK2, SRGN, SRP14, SRP9, SRRM1, SRSF3, SRSF5, SRSF7, SSBP1, SSR2, SSR4, ST13, STK4, SUB1, SUMO2, SYNE2, TAGLN2, TAPBP, TBCA, TC2N, TECR, TLE5, TMA7, TMBIM6, TMEM258, TMEM50A, TMEM59, TMSB10, TMSB4X, TNFAIP8, TOMM20, TOMM7, TPI1, TPM3, TPT1, TRA2B, TRAF3IP3, TRAPPC1, TRIR, TRMT112, TSC22D3, TSPO, TSTD1, TUBA1B, TUBA4A, TUBB, TXNIP, UBA52, UBB, UBC, UBE2D2, UBE2D3, UBL5, UBXN1, UCP2, UQCR10, UQCR11, UQCRB, UQCRH, UQCRQ, UXT, VAMP8, VIM, VPS28, WDR83OS, WIPF1, XRCC5, XRCC6, YBX1, YWHAB, YWHAZ, ZFP36, ZFP36L1, ZFP36L2
Column: NIHMS1780000-supplement-Data_S3.xlsx-Data_S3-_CSF_Clonal_CD4_T_Cell-Gene
Caption: showed increased expression of CD69 and CXCR4 in PD-DLB (Fig. 2F and G and **Data S3**)

Paper: PMC9122025 (part 2 of 2)
